Source: Rummagene, which extracts columns of genes from supplementary tables. Genes are given as human symbols even where the study used another organism, and not in the table's order.

Genes (20): CENPN, CERS3, CFAP43, CHRM3, CHST11, COL11A1, DNAH7, EPB41L4A, GLI2, HTR3B, MALL, MYLK3, NDST4, PAPSS1, PLXNA4, PRKN, PRR14, SMOC1, TMEM132D, UBR1
Column: supp_gkw347_nar-00914-met-k-2016-File008.docx-2-Gene
Caption: SUPPLEMENTARY DATA

Genes (6): CSMD1, DPP10, PTPRT, RTN4R, SLIT3, TMEM132D
Column: supp_gkw347_nar-00914-met-k-2016-File008.docx-3-Gene_1
Caption: SUPPLEMENTARY DATA

Genes (7): CENPN, CSMD1, DPP10, NRXN3, PTPRT, RTN4R, TMEM132D
Column: supp_gkw347_nar-00914-met-k-2016-File008.docx-3-Gene_2
Caption: SUPPLEMENTARY DATA

Genes (6): CNTNAP2, ELMO1, NDST4, PRKN, RBFOX1, RTN4R
Column: supp_gkw347_nar-00914-met-k-2016-File008.docx-4-Gene_1
Caption: SUPPLEMENTARY DATA

Genes (7): ASIC2, CNTNAP2, ELMO1, MACROD2, MYO16, RBFOX1, RTN4R
Column: supp_gkw347_nar-00914-met-k-2016-File008.docx-4-Gene_2
Caption: SUPPLEMENTARY DATA

Genes (10): ASIC2, CNTNAP2, CSMD1, DPP10, ELMO1, MYO16, PRKN, RBFOX1, SLIT3, TMEM132D
Column: gkw347.nxml--Gene
Caption: has identified a number of replicated genes from the two independent GWAS datasets (Table **3**)  Replicated bipolar disorder susceptible genes from two datasetsDPP10CSMD1SLIT3PARK2TMEM132DHNTCNTNAP2ACCN1A2BP1ELMO1MYO16

Paper: PMC4937324
